Paper: PMC10353998 (part 21 of 25)
Gene lists read by software from the paper's tables and supplementary files (Rummagene). Names were converted to human gene symbols, whatever the organism studied; row order is not kept.

Column: 41467_2023_39965_MOESM12_ESM.xlsx-RI_WTvsNLS_R634Q-Unnamed_1
Caption: and exon skipping events 277 compared to 536, respectively, Supplementary Fig. 4g–i, Supplementary Data **9**  Supplementary Data 9
Genes (2327): SLC25A11, LIMS2, CHI3L1, EIF3F, WDR81, LONP1, LAMTOR5, LLGL1, RANBP1, BEST1, FAM219B, PHB1, TPP1, TMEM208, UQCRQ, MICALL2, STXBP2, HDAC7, PAWR, SKIC3, AKAP8L, PTPRZ1, CHD4, NID2, TMTC4, ZFYVE26, LAT, ZMYM3, TATDN1, CDC23, PHF20L1, NF1, DET1, DPH1, MACF1, AKR1C2, C21orf58, LRCH4, DRAP1, IFRD2, BTF3, C1orf35, STK11, NCOR2, TBCA, COL6A3, RACK1, EIF4G2, EIF4A2, SNX27, ABCF3, ZZZ3, MFSD8, SLC33A1, NPHP3, AHCY, SLC2A6, RPS27A, KLHL21, CUTA, ZNG1A, RAD50, NTRK1, ATR, PLCD1, ATP6V0B, PPP1R35, TSPAN4, RAD51D, COP1, KCP, RPS17, CPNE3, TNRC6A, MAP3K7, COQ6, RPL30, RPL38, GARS1, ZNF181, RINL, ANXA2, MED25, ZSCAN25, GRM2, KMT2D, NACA, EXOC3, TMEM98, MOSPD3, TTC12, SLC25A3, EYA1, ZBED11, DVL1, CIAO1, PCBP4, DEF8, USB1, NFATC4, FAN1, KDM6A, ATRX, ANAPC5, PHIP, ARGLU1, MMP11, DDX39A, CTSD, NUDCD1, MTG1, DERL2, EEIG1, EXOSC8, ZDHHC5, RABEPK, HNRNPM, INO80E, NGDN, WDR11, TMEM234, ATP13A1, COPS5, REXO2, ZYX, NR1H3, PRRC2A, RPS15, ACTR1B, ADAMTSL1, CHRD, SSBP4, UBA52, SH2D3A, ASIC3, NXF1, MAT2A, ATAD3A, TRAPPC6B, NEK1, WHRN, MBP, EPS8L2, RHOT2, ITGA3, KIFC2, TMEM222, TTC3, CACNA2D3, YKT6, GPATCH2L, ANKRD13B, SEPTIN5, TIMELESS, ABCB8, ZNF76, KIF5C, B2M, ATG3, ADCY6, KPNA2, AKR1B1, NAA25, ACAD11, NRBP2, RPL13, TMEM141, CPT1B, NAGK, SGK1, TRIM41, HDLBP, NKIRAS2, ATP1A3, STAT5B, ANKRD11, PCDH18, TCOF1, HNRNPH3, DCAF15, TCIRG1, CD164, GNAS, SPSB3, SIRT6, ZFAND1, MROH1, TSEN54, TCEA2, ATXN2L, CCS, PLPP5, TRA2A, GNPTG, TGFBI, MFF, FGB, TOP3B, DUS1L, CREB3L4, VDAC2, CRYAB, AXIN1, ROBO3, VPS13B, NPIPB4, DVL3, CCDC180, TMEM259, RPS28, MAMDC4, IGHMBP2, VAMP1, TWF2, SRRM1, NARS1, ELAC2, CDIPT, HEXA, SPDYE5, SCRN2, PEX1, PPIL2, SBF1, SEC13, RAD54L2, RPS26, SLC12A4, PIP4P1, SCHIP1, USP5, MATR3, NKTR, UFD1, ATG13, OAZ1, HSPA9, SETMAR, MAP1LC3A, ANKRD13D, RGS12, TMEM191C, PGAP1, SMTN, IFT22, INVS, EFEMP1, PPP2R2D, PLD3, IFT27, SORBS3, SULF2, PDPR, NSD1, ARHGEF4, SRRM2, CALCOCO1, SPATA20, DDX1, MAN2B1, IDE, KTN1, ZFC3H1, SEPTIN7, NCKIPSD, FAAH, CALB1, ZC3H11A, CORO6, BHLHE40, RPS24, CHD6, CTSA, P4HTM, CDCA5, ARSA, B4GALT3, CCDC136, CHCHD5, RBCK1, CC2D2A, GALE, GUK1, PARP1, ACVR2B, STARD5, GRK2, COL7A1, ACBD5, GMPPB, DAP3, ANXA5, FBF1, STARD3NL, RPS10, GNL3, IRF7, TUBA1B, CYB5R1, CCNB2, MTUS1, CXorf38, VMA12, PLXNB3, GALT, NBPF12, HACL2, VPS37A, PPP1R12C, ANKS3, NDUFA10, CMYA5, WHR1, CARS2, TKFC, CDCA7, DNMT1, ALDH16A1, KAZN, ZC3H18, CNPPD1, SSH3, RAP1GAP, CCDC159, ZNF714, CIRBP, MRPL52, RPS18, ACP2, CEP95, COPS3, WDTC1, FIG4, PAF1, PIGA, BRD2, CPLANE1, TIAL1, XAB2, IFT172, ENO2, HNRNPA3, HAX1, TRIM33, TSC1, DGKZ, AP1G1, CNOT3, PLD2, TMEM185A, MITD1, PNPT1, DPP4, EME2, DHX37, METTL23, PTPRS, ESYT1, TRIM66, PITRM1, PIGV, SH3TC2, NUP85, PGGHG, KATNBL1, CPNE1, PRP4K, EFHC1, LAMP1, P2RX4, CTSF, SERPING1, ITGA10, CERS4, MCRIP2, KIZ, HSPA4, GPC1, RMC1, CTC1, BCO2, AARS1, EIF5, SLAIN2, DVL2, S100A13, EIF2A, KRI1, ARHGAP45, ITGB1BP1, AQP10, GSDMB, IFT80, DMKN, EGFL8, FN1, ZNF160, TSEN2, MTHFR, WDR6, FAF2, HSP90B1, DPEP1, PA2G4, TP53, SRSF7, TRMT1, YIF1A, BICD2, PTPN6, GABARAPL1, SLX4, RPS7, TTC14, GIT1, POMT2, G3BP1, GBGT1, NOL3, NELFCD, RNF213, IFT140, SF3A2, SERAC1, MIB2, SRSF2, CIT, MBNL2, CREB3, CENATAC, CCT8, MXRA8, NPRL2, NUDT5, ARFRP1, FXYD1, CD55, TRPM4, HRAS, MCM7, CIMAP3, ARHGAP33, MTCH1, NIT2, PIP5KL1, STOML2, ESPL1, DNAJC11, GDAP1, GDI2, ZMYM2, LUC7L, CARD8, FXYD5, RAD17, MRPL2, REX1BD, KNG1, SSRP1, RRP8, RASL10A, IL17RC, GET1, HELLS, GLYR1, PRRT3, ADSL, METTL4, CDK13, POLD1, AAMP, SHFL, COPS6, CUL9, DENND4C, BCL2L11, ZFYVE19, TLE2, PICK1, ZCCHC8, RUVBL2, TECR, USP20, FAHD2A, CLPTM1L, TUBGCP4, MOK, COL9A3, ZKSCAN1, PSMA4, UROD, ZNF154, ANO7, MFAP2, PDLIM4, SNX17, STAR, AKT2, ATG9A, IKBKB, SETD5, SUOX, ATPAF2, IFT43, CBLB, SAMD4A, MPV17, KDM5C, NCAPD2, OGFOD2, DALRD3, P3H3, CNKSR1, CHKB, RRAS, AK2, DMAP1, CCDC183, PIGT, PNPLA2, HPN, CAD, PHF19, CYP1A1, HNRNPU, BAP1, FGD3, ZNF10, WDR55, RPGR, NIT1, CSF1R, TMEM175, GON4L, ZNF593, CCDC24, CPSF1, GGNBP2, RPS27L, EIF4A1, GAK, TSLIG3C, EMD, C6orf136, YWHAB, SLC27A1, CCNDBP1, PLCB2, POGZ, MAP3K14, EPCAM, TJAP1, CD22, NGLY1, CHMP2B, HSPG2, NOP53, LRRC57, DYNC1I2, LYPLA2, DCAF11, SPINT2, EIF6, RPS4X, ZBTB21, DECR2, NAALAD2, PPM1M, MKNK2, ANXA4, SELENBP1, TOX4, UBL5, KIAA1671, ARF1, TRMU, ZNF34, DPH7, GOLGA8A, MVD, RNF214, NAPEPLD, RREB1, LY6H, SCAMP2, ERBB3, PCK2, RGL3, MYH11, FNBP1L, ZFP62, C14orf93, MMAA, CLK1, RTTN, HAAO, AMZ2, RABGGTA, GPATCH4, PFKM, PRX, SYMPK, HDGF, XPNPEP1, WDR83, NUBP2, LMO2, FANK1, TUBA1A, OBSL1, FTH1, C8orf33, STAT3, IFFO1, HNRNPA1, PTBP1, LMOD3, INPP5J, GATM, RAB37, TDRP, CYB5D1, MARCHF6, SMARCE1, POMZP3, TIMM21, PLEKHA1, TINAGL1, SLC2A4RG, AMT, KIAA1217, MTF2, MT2A, FMNL1, ING4, VPS52, RAB3IP, NPIPA1, CWC15, TEFM, SYNE2, RBM39, ALG9, SPECC1L, CCDC9B, RRM2, PIGQ, PABIR3, PARN, HIP1R, ABHD11, NDUFB9, HERPUD2, ZDHHC13, OTUD5, MED17, DNAJB12, P2RX6, BRF1, RIOK3, CCHCR1, PIK3CA, HNRNPL, CYP3A5, DYNLT4, UNC45A, HDAC8, AP1G2, TNNT2, FSAF1, VEPH1, IQCC, GTPBP2, SLC47A1, FBXL6, NOSIP, RHOC, UQCRC1, MSTO1, FCHSD1, MRPL4, GLG1, AQP3, PELP1, NT5C3B, SRSF5, ZSWIM7, ITGB1, VIM, ACTR10, RGS1, EIF5A, CAPZB, COG4, DKC1, SEPTIN3, TBC1D25, CTSC, MAD2L2, CCDC125, ARSJ, DGCR8, ABCA2, B4GALNT4, ECSIT, CANT1, CDK10, STUB1, PHC1, PFDN5, NUP54, PRKAG2, HAUS5, EXOSC2, TMEM184A, ATG16L1, CCDC82, KAT8, MAU2, KRTCAP2, CAPN2, NEK9, RELT, RPRD1A, PAN2, CRELD1, DDX11, GPS1, METTL3, DBN1, GGA3, ARRDC1, ELMO2, ABCG1, ZBTB35, DNAJC2, SLC66A1, CELF2, EPN2, MAP3K6, DNASE1, IMPDH2, REV1, NUP160, UBE2T, MSL3, YJU2B, IGF2R, ARHGDIA, GBP1, USP21, TPM1, TBC1D20, BLTP2, SLC25A39, MAST2, GGH, TNS2, OXSM, ASXL1, GSDMD, NDRG2, TTC23, TRIM2, ALKBH6, LZTR1, ZNF232, FCSK, COQ10A, TMEM106A, UBE2D3, SAMD8, FXR1, FMO1, DCTN2, TEDC2, RPL18A, ARID5A, EMG1, PSME1, DAPK1, ANKRD28, PDE1B, ISCU, PPM1F, FSTL3, CETN2, PHPT1, F11R, CBARP, RPL4, PREB, CRTC2, CFAP20, CWC25, ERCC3, SGSM2, PRR14, SPG7, SNRNP25, GCA, AR, GNB2, ABCC10, CACTIN, TERF2, IDI1, OS9, SDC3, CARNS1, COX7C, GBP3, DYNLL1, RPS20, MAP3K1, CAPN3, KLF8, TRAPPC4, SLC10A3, FANCA, ZSCAN21, KCNH2, PLEKHH2, THOC1, EIF1, ATG4B, MOV10, SKIC2, TRMT2B, TMEM91, NDUFA5, RPS13, GTF2H2, MTHFD2, MMP23B, POLR2G, MICU2, YIPF3, SALL3, RPS11, ATAD3B, WDR74, MAP4K2, CC2D1B, ADM, NUDT17, COX4I1, NPC1, FAM76B, CAPN12, SLC44A2, TAB3, MPHOSPH8, ELP1, UCKL1, RPL31, EIF3B, NAA10, PCCB, TPM4, FAM3A, RPL3, DDX39B, BUD23, ZNF692, MMS19, MAP3K12, PIGS, TSPAN31, RAB15, ELOB, SLC2A1, SNRPA1, MOG, CASKIN2, STX18, DBNL, COL1A2, CAPN1, STARD3, PRPF40B, SLC41A3, SLC33A2, ATP5F1D, DCTN1, SFT2D1, IDH3A, WDR73, NMRAL1, PNKP, JAK1, LSM7, MRPL20, TMEM132A, MYSM1, MRPL28, TFAP4, MAGIX, BSDC1, PPIG, RIPOR1, FLT4, CERS2, HSF1, JMJD8, COMMD4, AP5Z1, USP2, LDLRAP1, EIF3D, TMEM116, CSK, PDE4DIP, ZNF385B, METTL17, PPP1CA, B4GALNT3, PPP5C, MEGF6, TMX2, CTNNB1, KIF12, CCNL2, DDX47, SNRPE, BRD9, NHERF4, RBM3, SUN2, TTC5, PSMA2, NPM1, NT5C, TRABD, ENTREP1, DYNC1H1, NECAP1, TINF2, HEY1, PLXNB2, HECTD3, FLOT1, EXOSC9, PRKAG1, CASP2, MYBBP1A, ZFP69B, ENPP2, NISCH, REC8, FOXP3, VPS51, DGAT1, STRADA, TSLIG2, TPPP3, DDX52, CCDC90B, FLAD1, ARHGEF16, YBX2, ULK3, WDR90, FMO4, EIF3M, DLG4, XPO1, RAB4B, TRNAU1AP, WDR12, KDM3A, SPAG7, MKS1, CELSR1, ARHGAP23, GTPBP3, ASAH1, CTCF, LTA4H, NFKBIA, SKP2, NAPRT, COQ8A, CDCA3, SULT1A2, NR2C1, PITPNM1, ADCK5, HPS4, CLK4, PSMD8, NUP62, AKR1C1, METTL25B, PRRG2, TONSL, SLC25A37, TNS1, DZIP3, RPLP1, FTSJ1, RND1, BOC, SH3BP2, RPL12, IGSF9, YIF1B, ADAM17, CSNK2A1, MLX, RRP12, BLVRB, HMGA1, B3GALNT1, MIER1, COMTD1, HADH, RFNG, IL32, ULK2, EED, TPP2, WDR48, DENND6B, USP39, TFPI, ALDH3A2, PCYT2, HNRNPC, WDR24, RAB34, TMSB4X, ALKBH2, RWDD2B, HPD, UVSSA, THOC6, PNCK, TCAIM, HNRNPUL1, MLST8, UBA5, ADHFE1, NPAS2, CHTF18, SGSM3, RPLP0, SLC2A3, TIMM17B, B9D1, PPP1R16A, RIOK1, GBF1, ZNF3, SPRYD3, LAMB1, SYVN1, APTX, WDR46, FASTK, NBPF9, ADGRD1, KDM2B, SEMA3B, G3BP2, MARK2, C8orf58, KANK1, GFAP, INTS8, TDG, FAM107A, AZIN2, MLXIP, ZFPL1, SMARCD3, LEMD2, GSTP1, SPOCD1, MAEA, IFI16, FIBP, CSNK1G2, ACAA1, DNAJA3, PIGO, RENBP, PRIM1, NDUFS7, FAM50A, U2AF1L4, NARF, ITGA7, HYOU1, ORC2, GTF2H4, ZWINT, SEMA4B, CDK16, GET4, QKI, ANKRD54, SUSD2, PRR19, POLG, ECI2, PHAF1, STK31, POLL, UPF1, ALS2CL, FBL, DUS3L, KDM5D, NEU1, TPR, CEP131, ZNF300, HARS1, CUL7, ARL6IP4, RELB, MTHFD1, RIPK1, DDIT3, MDK, ISYNA1, BTBD19, ARHGAP21, HSPD1, CYP51A1, EPHB2, C1orf174, POLR2I, SLC26A6, BECN1, BDH2, RNF123, TAPBPL, LRP1, DMTN, MUTYH, HGS, BMAL1, TMEM94, ERLIN2, PLSCR1, SCARB1, JMJD7-PLA2G4B, RASSF4, LEMD3, PSMD13, MED12, HDAC3, RPAP1, PLPPR3, TAF9B, GSAP, ABCA7, SEC24C, SARM1, GPAT3, MFAP4, USP42, FANCI, TBL3, MGAT4B, DDX27, ILK, NOMO3, AKIP1, ESRP2, NSG1, ZBTB17, SLC20A1, MCRIP1, NSMF, NT5DC2, TRPC4, PKD1, NOP2, LRP8, RHBDF2, L3MBTL1, ATP6AP1, MMS22L, MYL6B, PTTG1, ELOVL1, EIF2B5, SNAP23, LRSAM1, PML, LAG3, MAN2A2, CFB, TDRKH, CNKSR2, PIAS3, FAM135A, MARK3, INPPL1, CARS1, MTMR2, DDX3X, PAXX, USP14, DHX8, MSL1, PIN1, TMEM80, ZNF333, TSEN34, ATF4, NT5C2, C9orf72, STK16, SEC23A, KLHDC2, CCN1, CTPS1, FANCG, NUCB1, SPAG5, GPD2, N4BP2L2, RMND5B, RPL8, MOGS, COPB2, TRIP10, PSMC2, RAVER1, TCF3, ACTB, FSCN2, KDM3B, AEBP1, ITGB4, TMC6, NBPF14, CSTPP1, AMDHD2, LSS, RGP1, NUMA1, AQR, POLM, COPG1, UBQLN1, MIF4GD, CSRP1, SGCE, RPL28, AKNA, LARGE2, MRRF, DHRS1, CREB3L2, CLK3, PLXNB1, RPS15A, VPS26C, RALGAPA1, CFAP119, ABCB6, GBA1, PLSCR3, LZTS3, EPC1, ATP5MC1, PSMC4, HSPE1, RNF207, CDC37, EFCAB12, VARS2, ANAPC4, BBS2, DSN1, TRIM22, TCF25, MAPK7, BCKDK, EIF3I, NDEL1, CDK2, HSD17B4, TRAPPC11, XRCC1, RNF126, QRICH1, GCDH, AVIL, SLC38A7, ADD1, RBBP7, COQ8B, ACO2, ZNF517, PSRC1, MBD1, IMP4, BIRC2, SMIM7, CDC42SE1, NCAPG2, KDM5B, MOCS2, ITSN2, CKB, CPSF7, EPSTI1, RPL7A, IRF9, SLC35A5, ZCCHC18, ADGRB2, TAF15, NDUFV1, TTC31, RELA, ACHE, PLK2, PLOD3, FHIP2B, SUPT6H, TMEM41B, AMHR2, HIRIP3, GTF3C2, ZNF383, GIGYF1, NECAP2, MRNIP, MST1, HK1, POGLUT2, SIRT2, CHTOP, PODXL, RPSA, RETREG2, PSMD2, LZTFL1, TMEM150A, DNAJB2, PTGS2, CHRNB1, DDX17, ANKZF1, HNRNPLL, L3MBTL2, FGG, NEURL4, TRIP6, UBXN4, CPNE2, TPM2, HSD11B1L, AFTPH, GPT, ZNF653, ACP6, SEC31B, ZMYM5, SNX32, HMGN2, BRAF, CTSH, WRAP53, TYMP, SIDT2, PAPOLG, RBMX, CYB5R2, ST3GAL1, TRPM7, STX4, RPL14, CCNG1, MEN1, CTSL, ANKHD1-EIF4EBP3, TCF4, MUS81, BCKDHA, TRMT13, PSMC1, COL3A1, TM4SF1, UNC93B1, ARL8A, PILRB, METTL5, CDK20, TMEM126B, CHMP2A, PRDM5, PLK3, CLCC1, COPA, HCFC1R1, NOC3L, MCOLN1, PHF1, TARDBP, NDUFS2, POLR1C, PQBP1, MYRF, NABP1, SLC48A1, USF2, MTMR11, DCXR, PRR5, CDC40, LMNA, APBB3, RPS2, LIMD2, UGP2, UBE2V1, GDPD3, MORF4L1, RBM25, PSMC3IP, EEF1A1, PIK3C2B, NOL8, LGI4, NDUFB10, NSMCE1, NECAB3, CYTH2, DPF1, RPS16, TYROBP, LMLN, NPEPPS, GORASP1, MAPK10, RASSF7, AMD1, GTF2F1, SMYD2, MAPK8IP3, RPAIN, EDC4, PHGDH, PINK1, CARM1, NDUFA11, ILF2, SEPTIN4, KIF1A, TRO, TOPBP1, PRPF39, PORCN, HDAC10, ETV4, FZD6, CDK18, DNAH10, ENDOV, SKIL, TCEAL4, PPIA, TRPT1, TRIM28, FAM131B, RAD52, MSH5, LRTOMT, OCIAD2, TACO1, NR1H2, IL11RA, ASL, NEMF, ZNF276, SOCS2, NDUFS3, ACBD4, IBTK, NME3, CRIP2, IFT88, NMRK1, DDB2, USP34, GOLGA2, MRPL23, SF1, CNPY3, DUS4L-BCAP29, FAM241B, HEMK1, MAGED1, TVP23C, IQGAP3, TAF1D, CROCC, NPR2, ECM1, RLIG1, STRN4, ZMIZ2, DDX3Y, DRG2, IL1B, ADAMTS1, RBM5, RBM8A, CCDC88A, TNFAIP2, MAP2K7, EIF3G, NUCLEOLIN, ACAD10, ZDHHC12, TMEM33, COG2, DPP9, TSFM, NEIL1, CYB5A, DHX57, HSPB7, RPL13A, MAGED2, PLAGL1, CCNK, PTCH1, LARS1, H3-3B, NOP56, PSMB4, IPO4, NICN1, FGFR1, CCDC28B, HNRNPH1, GABRG2, MECR, SAT2, MARS1, SLC39A9, UBXN1, PACS2, CAMK1, ADAM9, MBD6, IFT122, DHPS, TROAP, GGA2, GTPBP4, SMARCC2, SRSF1, RNF167, DARS2, PPP1R12A, ATP13A2, ATG4D, WDR70, AIFM1, G6PC3, RNASEH2A, NUP88, NCAPH2, EEF2KMT, EIF3C, GLYCTK, SPAG4, TMEM161A, HOOK2, PDCD6, COMMD7, PPT1, MPDU1, ZGPAT, SRP54, PTP4A3, KAT6B, CLTCL1, SSX2IP, CELSR3, RBM6, NONO, ESYT3, DNM1, SEC14L1, MKRN1, RANBP3, ATG16L2, PRICKLE4, GSS, AP3D1, CFH, POLK, FXYD7, ZNF577, SPACA6, CCAR2, CNST, PIH1D1, DRC4, USP15, PRC1, EGLN2, MYL3, MED13L, SF3B1, CSF3R, TM7SF2, CHMP1A, PRPF31, AASS, GSTK1, ASCC2, EFNA1, ZSWIM8, TAF1C, MRPS22, CRB3, STX10, PDXDC1, SETDB1, DDX23, LAMB2, JTB, MAP7D1, PHKG2, KIF22, PLEKHG3, RGL2, GRSF1, FADS3, DEDD, POP5, SIPA1L1, DDX56, PBXIP1, GFUS, RAN, QTRT1, MCM9, SLC44A1, PISD, PCYT1A, RPL19, DHX38, CFAP410, BIRC5, MSRB1, MYL6, DLG1, EIF2B4, PLEKHJ1, TEPSIN, PPP4C, EML3, CPT1C, POMT1, UBE2Q1, MRPS18A, RHBDF1, RAB24, DNAH11, RABGGTB, SELENOM, NCLN, VPS16, CACNA2D2, WDR19, POLR3GL, PCNX2, ZNF655, SLC22A5, ARL16, JAG1, PSME2, CTU2, AAAS, HMBS, USE1, MCF2L2, CLCN7, EEF1D, UCHL1, NSMAF, SHMT2, RNF215, BTN3A1, MRPS24, NFE2L1, BCS1L, SLC5A6, CLPP, CLCN2, GLI2, PDGFC, BMI1, ZNF266, NPEPL1, TUBB6, NEK5, CSNK1D, SRA1, COL1A1, BAG6, INTS6L, ARPC3, NEIL2, A2M, COMMD3, SCARB2, ABHD14A-ACY1, PSMA1, KCNAB2, SLC25A1, ITFG2, RSRC2, CXXC1, CREBZF, CDIN1, AKT1, EIF3E, ABL2, BAZ2A, CIZ1, MARF1, SLC35B1, RAB7A, RPP21, HINT1, EML2, PPP2R3B, RPS3, INTS6, HNRNPA2B1, DPAGT1, ECHDC2, RPL17, SYNM, NUDT22, IRF3, GNB3, MAP2K2, APBB1, PSMD4, EXOC7, PABPC4, UNC119, NUP214, DNAJB1, NFKBIZ, DXO, RAB26, IRAG2, SCFD1, ZC3H14, GRB7, DDR1, NDUFAF7, TNS3, NOP16, NADSYN1, CD151, FBXW5, BTN3A2, ERLIN1, RNPEPL1, TFG, ITGA5, AMBRA1, SLC7A6, SASS6, TLN2, TRIM16, DNHD1, ANXA6, PRKCSH, EHMT2, KPNB1, SHPRH, DOCK9, MCM3AP, KRIT1, ACTG1, PPP2R2A, TMEM176A, RNF40, SRSF4, LIME1, NEDD4L, LSR, ATP7B, NME4, POLR3C, TBK1, HDAC6, DDX41, ARMC10, PPOX, CDK5RAP3, NELFE, WWP2, ADARB1, ADAR, PDCD2L, PMEL, STING1, CATSPER2, P4HA2, LLGL2, ERCC2, MTX1, GINS4, KCNMA1, CENPT, DRC3, DDX46, TGOLN2, ILKAP, RPL9, BAIAP2L2, CAPRIN2, EPS8L1, FCGRT, PHB2, PRMT5, RCHY1, EIF4G1, TRPV1, CD46, PIDD1, EHMT1, PNISR, MTO1, ALOX15, RAPGEF3, NAALADL1, CORO1A, RBM33, BCL3, COL4A1, RCCD1, PPIE, H2AZ1, PARP9, SAFB, CLMN, TNFRSF10B, ILF3, TSPAN17, MYO15B, PTK7, EPHA1, ETV1, DHRS12, TRPV6, RPP30, PHF7, EPHB6, ATP5PO, PSMB10, SYTL1, UAP1L1, KMT2E, CNTN2, TASOR2, MKRN2, STAT6, ANK3, UBC, PREX1, SCYL1, HADHA, SSR4, STAT2, LAS1L, ELMOD3, GTF3C1, COLEC12, P3H1, TRIM45, NFKB2, VARS1, RAB11FIP1, PLEKHG5, FLNB, ACTR3, GPS2, MICAL1, PPME1, WAC, TMEM191B, SFI1, RASGRP4, ZNF317, TGFB1I1, RAD9A, ARF5, PYCR1, SGTA, OXA1L, DDX19A, POLR2E, MYO1F, INTS11, RSL24D1, EWSR1, CLN3, C1orf159, MTA1, PCBP2, TMEM107, GMPR2, ZNF12, IDH3B, SELENOP, ETHE1, DYNC2H1, SMPD4, SMARCB1, SPNS2, PWWP3A, NUP35, APEX1, CYBA, DCAF13, UBR1, SREK1, CTSK, FLII, MAT2B, RUFY1, GAPDH, NMT1, E4F1, SMOX, VWA5A, PFAS, OTUB1, GUCY1A1, LIG3, DNAJC7, ARHGAP27, FBXO27, THOP1, MYH7B, FBXO9, AUP1, MIIP, ZFAND2B, ALPK1, ADAMTS10, MANBA, CDCA2, ARFGAP1, MLF2, BTBD3, NAT9, PTCD3, CDK11A, ZNF446, PSEN2, THBS1, CEP192, SUGP2, B3GAT1, FDXR, KRT17, RPL37A, HTT, TTC8, TUBGCP6, CEP290, PTBP2, CCDC157, HMGN1, ASPSCR1, EFCAB7, CLEC16A, RUSC1, EFEMP2, TSC2, CEP350, ARHGEF40, DPP3, SETD4, TMEM214, PRKRA, CAST, MCRS1, MAPKBP1, KLHDC4, CD9, HARS2, ARHGAP32, PHLDB1, PDZD11, EFTUD2, CLU, MFN1, SCRIB, CLUH, ACADVL, GGT1, SRP14, NDRG4, DRC12, LIN37, DPM2, SEC14L2, EXOSC3, DLG3, ORMDL1, SLC6A9, PHYHD1, SYNE1, GMPPA, TPCN1, RBM45, TIMM10B, XPOT, DGCR2, NAGPA, OST4, TRAF4, CREBRF, NAA40, FKBP2, TTC19, PLPBP, PXDN, GPAA1, SLC3A2, YBX3, VPS28, CYP2W1, AACS, MINK1, ECH1, CALM3, DGKA, SIGMAR1, BRMS1, PTDSS2, FDX2, FMO5, DCDC1, POLE3, HYPK, DENND2B, DDX51, ELF3, DENND4B, FARSA, PER1, ABTB1, RNH1, NSUN5, SLC35H1, PIP4K2C, CACNB3, GLA, STARD9, PABPC1, THAP7, SZT2, ZDHHC4, BRPF1, ARAP1, CHD8, CEP104, TBCE, TAF6, ARID1A, HLA-A, CNTROB, BCAM, FUS, DYNC1LI1, TCF7, TMED9, SIRT7, INTS3, CNBP, LPCAT4, TANC1, ZNHIT6, GRINA, PKD2, ABHD17A, LARP1B, ADA, TK2, GSTZ1, SART1, ITPRID2, SETD6, PRICKLE3, BAX, PRMT2, RTF2, ANO9, MPDZ, PTPN21, KIF2A, SLC7A6OS, CRACR2B, EPB41L2, FBRSL1, RPL10, E2F4, FTSJ3, PMM1, SLC29A1, BBS1, WBP1, ZNF598, MED8, DDX24, FLNA, MTA2, F2, EFCAB14, RPS9, CELSR2, OSBPL2, SNX16, SUPT7L, MYO18A, HMG20B, SUN1, DPP7, TSTD1, UCK1, NUDT6, MAPK15, CCNJL, DOCK6, MZF1, STRA6, SPTAN1, USP11, NR2C2, ABCD4, PNP, CERT1, TTLL3, RPS6KB2, MED23, KRABD2, ATAT1, ABHD16A, TRAF5, CTDNEP1, SELENOS, TMEM25, PFKL, EOGT, SHKBP1, FAM133B, DENND5A, DDX5, KATNB1, ACY1, ARHGEF1, TMEM147, PGAP2, TAMM41, VCP, PDZD7, SLC75A1, HELZ2, DUSP18, HDAC1, DNAH1, KRT8, GTF2H2C, MAF1, PTGES2, MRPL55, LRRC41, ACAD9, TJP2, SMARCA1, HSPH1, WDR13, MYL7, RSRP1, NCK1, PTMA, MYD88, RELL2, YDJC, PROSER3, UBE3A, SSB, UHMK1, RABL6, SPEG, PRMT8, CEP120, ARHGAP35, TMEM218, IZUMO4, SPIN3, PDHB, GMIP, PTPRM, BOLA3, MAN2C1, KHDC4, THADA, STK40, BCLAF1, SLC9A6, UBXN6, HSF4, RPL10A, PKN1, OBSCN, KIF5A, PNPLA7, ACAD8, STMN1, MFN2, NBPF26, CCDC78, CD82, MAGOHB, YARS1, OGT, PSMC5, MACROH2A2, ZCRB1, OLFML3, SPATA7, APEH, OSGEPL1, LRAT, FAHD2B, C1D, AGER, REPS1, CCDC57, PCSK7, C2CD2L, CEP170, MOB2, HEXD, RAD23A, RMP64, DISP1, MCAM, TSPYL2, TMEM205, BRAT1, PSMD12, LCOR, RNASEH2B, NPHP4, RPL18, ZNF711, GRN, ZBTB10, PPP2R5D, ARHGAP9, PI4KA, HFE, ALAD, RALGDS, NRP2, POT1, ZNF226, KLF4, CDK4, KLC2, RNF220, CCDC14, NBEAL2, OCEL1, PLAT, TBC1D10A, LAMA1, NOL11, USP16, ARAP3, QARS1, POR, THUMPD1, TMUB2, SHISA5, FZR1, RGS4, ITSN1, PTPRF, THOC5, ARHGEF18, NIP7, EGR2, VPS13D, DNAJC4, RGS2, GRHL1, MYO9B, KRT18, RNF44, DDX55, PHF12, RPS6KB1, IQCK, CUEDC1, C19orf33, PMPCA, KLK5, CHCHD7, RPL11, PPP2R1B, HTRA2
